Paper: PMC10335954
Gene lists read by software from the paper's tables and supplementary files (Rummagene). Names were converted to human gene symbols, whatever the organism studied; row order is not kept.

Column: 10142_2023_1160_MOESM1_ESM.doc-1-PROBE
Caption: vitro experiment. With good coincidence degree of the obtained signal value distribution curve (Fig. **S1**)  Supplementary file1 (DOC 1385 KB)
Genes (24): BID CASP3 CCNB1 CCNB2 CCNB3 CCND1 CCNE1 CCNE2 CDK1 CDK2 CDK4 CDKN2A CHEK1 CHEK2 CYCS EI24 GTSE1 PERP PMAIP1 PPM1D RCHY1 RRM2 STEAP3 TP73

Column: 10142_2023_1160_MOESM1_ESM.doc-2-PROBE
Caption: vitro experiment. With good coincidence degree of the obtained signal value distribution curve (Fig. **S1**)  Supplementary file1 (DOC 1385 KB)
Genes (55): AKT3 CBLB CLCF1 CREBBP CSF2RA CSF2RB CTF1 GHR IFNAR1 IFNAR2 IL10RA IL11RA IL12B IL12RB1 IL15 IL2 IL20RB IL21 IL21R IL2RA IL2RB IL2RG IL3RA IL4R IL5 IL5RA IL6R IL6ST IL7R IL9R JAK1 JAK3 LEP LEPR LIFR OSMR PIK3CD PIK3CG PIK3R1 PIK3R5 PIM1 SOCS2 SOCS3 SOCS5 SOS2 SPRED1 SPRY1 SPRY3 STAT2 STAT3 STAT4 STAT5A STAT5B TPO TSLP
